Paper: PMC7048760
Gene lists read by software from the paper's tables and supplementary files (Rummagene). Names were converted to human gene symbols, whatever the organism studied; row order is not kept.

Column: 41467_2020_14843_MOESM10_ESM.xlsx-Supplementary_Figure_6a-Absolute_qPCR_normalized_expression_values
Genes (5): ERO1B, GPR137B, HEATR1, MTR, RYR2

Column: 41467_2020_14843_MOESM4_ESM.xlsx-SData1_-_Variants_with_p_1e-6-Supplementary_Data_1_GWAS_variants_with_p-value_1e-6_on_the_Heart_Failure_GWAS_meta-analysis
Caption: associated with clinical heart failure at a genome-wide significance threshold (p-value < 5e-8) (Fig. **1**)  Supplementary Data 1
Genes (9): ABO, ACTN2, APOBEC1, CDKN2B, LYZL1, PITX2, PXDC1, SPATS2L, STEAP4
